Paper: PMC12475473 (part 2 of 2)
Gene lists read by software from the paper's tables and supplementary files (Rummagene). Names were converted to human gene symbols, whatever the organism studied; row order is not kept.

Column: 41467_2025_63429_MOESM7_ESM.xlsx-Human_Comparison_Full_Gene_list-Human_PD; 41467_2025_63429_MOESM10_ESM.xlsx-FIG_4h-Human_PD
Genes (640): ZNF273, FBXO2, PSAT1, AARS1, STAU1, SALL3, PHF21A, DNAJB2, CDH4, NEDD4L, CANX, MTARC2, LCORL, ZBTB7C, CCNH, NRXN3, BMPR1A, RHOQ, AGO2, INPP4A, NTNG1, COL27A1, AP1S2, DCHS2, NPAS2, GPC4, SMO, ZBTB1, RAPGEF4, GLIS3, MAGI1, GPR135, MAX, LIMCH1, MARK3, TCP11L2, CCNY, ARHGEF10L, GNAS, GLG1, CARS1, RANBP3L, LCOR, PAPOLA, ATN1, SLC25A29, PRKD1, SNED1, MT3, KIF13A, WFS1, DDX17, TIAM1, SLC39A12, CIBAR1, PRDX6, MRAS, LARP1, HSP90AA1, EDNRB, HS6ST3, ATP1B2, ARL17B, ZNF397, KCTD13, NFIC, ROCK2, TSC22D2, CACNB2, PTMA, PPP1CC, TKT, PHYHD1, PDZRN4, TECR, FAM171A1, SPACA6, NWD1, HACD2, MAPK4, PTOV1, AQP1, SLC22A17, KLHL24, DRC8, MT2A, RAPGEF1, CHDH, SMOC1, SPECC1, DCLK1, MCPH1, WDFY2, SOX13, PLOD2, DOK5, CBX5, TGFBR3, ABCA1, TAFA5, ASAP2, CA8, CHI3L1, TANC1, TACC1, RAMP1, MBNL2, RALY, SARAF, AEBP1, KIAA1217, SPARCL1, SNAP23, CTNND2, SRGAP1, FBXO32, DYNLL1, WDR6, AK4, SRRM2, MAPKBP1, PSAP, LRSAM1, SYNPO2, CRYAB, GEM, NUDT3, HSPA9, DOCK7, OSMR, SLC38A2, SLITRK5, CDR2, ADAM12, SLC29A4, CAPS, ZCCHC2, EAF2, MKNK2, CAPN2, HMGB1, RTN1, PIRT, TRMT9B, TBC1D5, CSRP1, WWTR1, NPEPPS, EGFR, MEIS2, ANO6, OGT, BRD4, APTX, ITPKB, SEPTIN8, PEA15, CDH23, CTBP2, CYSTM1, HOOK2, BCL6, DENND1A, GREB1L, TBC1D1, RMND5A, GNG12, NFKBIA, HSCB, RGL2, IGFBP7, PEAK1, DAB1, SELENOW, NFATC3, RRBP1, SIRPA, HSPB8, LHFPL6, P2RX7, SSBP4, LAMC1, ERGIC1, GAB1, ITPRID1, SEPTIN9, LARGE1, C8orf34, SIPA1L1, DNAJC3, KLHL21, YARS1, SASH1, GPRC5B, PLEKHA8, HPSE2, NTN1, TMEM132A, EXPH5, DPP7, NEBL, PRRX1, SESN1, ENSA, NR2F1, TFDP2, CHST12, HSPA5, WDFY1, PHKA1, ABHD2, GLB1, KIAA0930, TMOD1, ARHGEF3, NDUFS2, SMTN, P4HA1, CHST6, C14orf132, ZBTB37, CLU, CNTNAP3B, SMARCD3, CTSF, EBF1, SRSF10, EYA4, PLXNA2, HNRNPH3, KCNJ10, PWWP2A, OGDH, MOB1B, EPHX1, PNRC1, RFX2, VCP, LYRM2, ABCA3, SPARC, PBXIP1, ASCC1, CLCN7, NPNT, EYA2, ST8SIA1, TPT1, HP1BP3, CALR, MGLL, RYK, CP, TRIO, UBC, STARD3, MTUS1, CMTM4, UBE2G2, HVCN1, SNX3, SNORC, FIGN, TEAD1, PIK3CA, PWWP3A, RORA, FTL, SYBU, NDUFAF6, NME9, DAAM2, SHPRH, GAS7, PRICKLE2, SLC6A9, KCNA2, PLXNA4, MSRA, UTRN, STAT3, MICALL2, BMAL1, MBNL1, LSMEM1, SHISA9, MPDZ, TMEM38A, EEF2K, CHD2, PLCH1, GAREM2, MAP4K5, PLIN4, SYNM, LAMB2, CSF1, NUDT4, FTH1, SGSM1, CD63, N4BP2L2, TOGARAM2, EMSY, LPIN2, TGFB2, INPPL1, MT1E, ZBTB16, S100A1, IDE, TRIL, FXR1, JADE1, CAMK2D, LRRC1, SLC7A2, SUGT1, AHDC1, PDGFRB, IGFBP5, GNA13, HSPB1, MRPS6, ATG4B, PRKAR2A, SSBP2, WNK1, LMNA, USP54, MAN1C1, ZNF706, RAD9A, IRF2BP2, CLASRP, TSEN15, EEIG1, LDB2, IRS2, HILPDA, ASAP1, INPP5F, ADORA1, ANKH, HNRNPDL, MAP3K14, CAB39L, ST13, PFKP, FOXK2, NEDD4, GALNT10, METRN, MARK4, SSBP3, SYNGAP1, ZNF106, KATNIP, ZMYND8, GALNT18, SIPA1L3, SLC17A5, NAIP, HAGH, ZFTRAF1, DLGAP1, CROCC, PLCXD3, SACS, EIF1, FAM13A, RGMA, RING1, HSP90AB1, GGA2, RNF24, S100A6, DGKD, ADAM33, PTPRS, NFIB, MAPK10, CDKL1, MAML2, THRB, PTPRE, LRRN1, COL6A1, PRNP, EMP1, PLXNB1, PALLD, ARMC3, WHRN, C1orf198, EIF5, PDE4DIP, FNDC3B, PPFIA2, CD99, PTGES3, TAPBP, PLCB4, APBA2, SLC7A11, DDX5, FGFR1, AK3, SFMBT2, CERS6, RB1, PTCH2, ITGAV, EPRS1, EZR, UST, MFSD11, HSPH1, ZFP36L1, CCNI, ATP8B2, VSIR, KAT2A, PEBP4, FAM135B, CHST15, CPEB4, PCBP2, NDRG2, APOE, RNF19B, UTP23, CREBBP, PRDX1, IL17RB, TMEM245, SERGEF, ITM2B, ST6GAL1, PLPP1, GRIP1, SEM1, UBE2D3, ZER1, CTDSPL, EXOC2, EEF1D, GALNT15, PLEKHA7, CRELD1, CC2D1A, EEF1A1, SERP1, B4GALT5, USF2, SMARCC2, PDS5B, GIT1, TSHZ2, SHC2, TMTC1, HSPA1B, FAM219A, PBX3, FTO, DTX3, FLNB, ZDHHC14, RETREG1, FAM227A, UBB, NUPR1, ALDH2, JDP2, SERF2, DEAF1, HPCAL1, KLF15, MAP1B, MRPL41, TMBIM6, ITGB8, GRK3, NRF1, PTCHD1, COL5A3, CYP20A1, PRMT3, DDR2, SPATS2, HMBOX1, ACTN4, PCSK5, GFPT2, MATN2, PMPCB, SNX25, ASTN2, PRPSAP1, C2CD2, MORF4L2, ATP1A2, CADPS2, HIVEP1, PLCG2, BOC, LMO4, ARAP1, SMAD1, STK32A, CHST11, KCNJ3, APP, OLFM2, TIAM2, CPAMD8, PSD3, ARL6IP4, PLS3, SLC25A48, IARS1, TEX2, BLTP3A, HSPA1A, STIP1, BAG3, GAS2L1, PDXDC1, NAV2, ZBTB20, FANK1, MIB1, CRB2, PKNOX2, DKK3, MTHFD1L, IFRD1, PDIA3, SF3B2, DTX1, MEGF9, FZD3, PARVA, ELMOD1, TNRC6A, KCNE4, ACADVL, NOS1AP, DUT, MT1F, ARHGEF40, RASSF8, RBAK-RBAKDN, NUP188, IFT172, SAFB2, ZBED5, ABHD3, BNIP3L, MLLT6, GSN, ATP2B4, ZFYVE28, TTN, ZKSCAN1, SLCO3A1, ENO2, KLC4, B4GALNT4, CAMKK1, ARFGAP1, NUFIP2, LHFPL2, G3BP1, PHGDH, KBTBD11, LRRN2, SLC39A11, CD44, HAGHL, KRABD4, FOXN3, MYRIP, BANP, DBI, IGDCC4, ST3GAL6, KDSR, DNAJB1, CTTN, ZNF692, DNAJB6, MED12L, DDX3Y, GPR137B, FRY, CPE, GYG2, OGFRL1, DNMT3A, MAPRE3, ARSJ, TMT1A, CFAP54, STARD13, IKBKB, ZXDC, LYPD6, ALKBH5, PRPF40A, SAMD4A, STK40, SNAP25, PRKRA, CRADD, PRCP, NFASC, PNPLA6, HMGN3, ATRNL1, GJA1, KIAA0232, SOS1, KANSL1L, ATP1B3, RNF216, TMPRSS5, SPIRE1, CLIP2, SLC27A1, PACS1, CPEB3, TPD52L1, MT1G, SH3PXD2B, NAPG, PLTP, SEC61A1, CFAP44, ANAPC16

Column: 41467_2025_63429_MOESM7_ESM.xlsx-Human_Comparison_Full_Gene_list-Human_aging; 41467_2025_63429_MOESM10_ESM.xlsx-FIG_4h-Human_aging
Genes (100): HDHD5, FGFBP3, AMOT, EGFR, SLC25A18, SLC4A4, KCNE5, CLDN10, CHRDL1, GLI2, HTRA1, BMPR1B, GFAP, MFGE8, PLPP3, DBX2, RGS20, FGFR3, ADHFE1, NMB, MAPK4, FABP7, LONRF3, A2M, GPAM, PLCD4, GRM3, GABRB1, PHKG1, PYGB, SLC30A10, SFXN5, SLC13A3, TRPS1, SLC14A1, IGFBP2, EPHX2, SLC1A2, ACSBG1, AIFM3, GRIN2C, SLC6A11, RFX4, TTPA, HACD2, F3, ENTPD2, MEGF10, ZNRF3, SLC7A10, HES5, CCND2, TST, FZD2, LRIG1, LTBP1, ALDH1L1, NGEF, HSD11B1, SOX9, GPC4, CD44, SLC1A3, SLC7A11, COX10, LGR6, SLC39A12, TULP3, SLC7A2, DIO2, NCAN, GLI3, ABCB9, SLC15A2, EMP2, CBS, GLUD1, GJA1, PPP1R3G, CYBRD1, PPP1R3C, FJX1, LCAT, GLB1L, FXYD1, DAAM2, AQP4, NOTCH3, PDK4, MTMR11, SORCS2, ELOVL2, CCDC80, ELOVL5, MLC1, TLCD1, APPL2, HGF, DTNA, ATP13A4

Column: 41467_2025_63429_MOESM10_ESM.xlsx-FIG_4h-A1_Genes_this_paper
Genes (1198): EGR1, BACE2, LPL, BSG, SYTL2, KCND2, SYT10, CD34, CKS1B, CFAP69, CLSPN, VEGFC, CCL5, PPP1R12B, CCL4, CYYR1, BCAM, SP100, TMEM125, LY6S, DCX, DEPP1, CMTM8, GLTP, KLK6, BIRC5, CFAP263, RELN, ENO2, OGN, CCN2, RBM24, SHISA8, STMN1, TGM2, ENG, IFIT1, CPED1, CLDN5, MYLK, MGST1, GJB6, CDH13, RBMS3, IGFBPL1, IQGAP1, PCP4L1, MAP1B, CENPM, BIRC2, ARHGAP23, GGT1, FLRT2, PTCRA, HS6ST2, NNAT, CSPG5, CABCOCO1, AURKB, UNC93B1, SLC16A2, DRC3, MBP, KIF22, SMIM5, NME7, RIIAD1, SLC16A1, ANLN, STOML3, HAP1, EEF1A2, ITGB7, PLEK, SCN2A, MYO1B, AKAP12, MYT1L, SLC7A14, RASGRP2, IGFBP5, DCDC2, ALDH1A1, CTSS, FLI1, CFAP43, RORB, STK33, SLC16A12, TMEM130, MATN1, TMEM212, GHRH, EDN3, ADAMTS1, IGFBP2, SOX18, PLA1A, FOSB, TMEM252, MYLIP, PRC1, ICAM2, SCN7A, SCNN1A, SLC40A1, MEIS2, CROCC2, DRC9, IFITM2, GJB1, FRMD8, CFAP70, PCP4, CIDEA, GUCY1A1, PCDH18, GRIN3A, UHRF1, ENPP6, ANGPTL2, FXYD5, FCGR1A, STAB1, CDH8, RGS4, ECT2, GJA1, CCL7, LY6H, IER3, LYN, RAD51AP1, SGMS1, LEF1, ADGRL4, PTPRN, SYP, FZD6, CX3CL1, GBP5, BGN, SOX11, LGALS3, MAP1A, ITGA4, ASPA, PLPPR4, TUBB4A, SPOCK3, ADAMTS20, MYRF, IL1R1, ISLR2, CFAP61, ATP10A, CPN1, CCDC74A, TRAF1, VSIR, CD33, ATF5, MIA, NMRAL1, ATP2A3, NKX2-1, ERG, ZWINT, ELOF1, TMEM100, UNC80, TIAM1, INMT, CCDC39, UACA, GABRG2, DPYSL3, CYTH4, SEMA4D, BST2, ADARB2, FBXO2, GJC2, PTPRB, COL3A1, SAMSN1, KCNA1, CCNA2, APLP1, NEBL, ODC1, CFH, RASSF10, SYNE2, CRYGN, SPDL1, UCHL1, CD53, FOXQ1, SEMA3D, DNAH1, SLC12A5, ARMC3, SOX9, BRINP3, TRIM59, TUBA1A, MDK, LAG3, SPOCK2, GRIN2B, TENT5A, FAM47E, KCTD12, IGF1, DLK1, ITGAL, BMP1, KIF23, DRC7, JPT1, ITGB2, FILIP1L, CHRM2, KRT8, INSM1, CAVIN1, GRIN1, GAS2L3, PDYN, TSPAN2, SPAG16, IRF8, SLC16A4, SYT13, COX4I2, SNCB, EZR, CDCA7, ABLIM1, SLC14A2, ESYT1, CEMIP, HYDIN, TEKT4, ANO3, SLC7A1, DQX1, TMEM204, RHOC, POU3F2, FOXJ1, CCDC34, TIE1, WTIP, VWF, ZP3, ARX, FAM180A, CENPW, PLIN5, PECAM1, LRRC74B, TENM2, QDPR, TACC3, EMP3, DISP2, ESCO2, ZCCHC12, ENKUR, ZFP36, PODXL, TIMP3, COL1A2, TYROBP, CRYAB, TM4SF1, CSF1R, PTH1R, LITAF, CLSTN3, CBLN2, PRSS23, ACOT7, TUBB, NASP, ITIH5, MRC1, CCND1, CDKN1A, NXPH1, VCAM1, EZH2, ATP2B1, SPTBN1, PLTP, CCNB1, NSG2, HP, PPP1R36, DLC1, CNR1, LRRC43, LTBP4, GRIN2A, CAPSL, SLAIN1, CLEC3B, GPR183, CCDC3, AHI1, TUBB3, SLC6A11, CARTPT, BICC1, NRSN2, PLEC, HMGN2, SYT1, IL34, CST7, TMEFF2, RASSF3, SPC25, PALMD, BMP4, CD109, CD44, BTG2, HOPX, TEK, AEBP1, BMX, GDF15, ACTA2, CFAP206, SLC2A1, CKS2, FCGR2B, PROKR2, EMB, CDC25C, GOT1L1, TENM1, SMCO4, CCDC78, RLBP1, GBP4, LMO7, MOBP, F3, ERICH2, FGR, NINJ2, EFCAB10, GPR88, SCN1A, AK7, COL18A1, SLC39A10, PCLAF, CFAP144, MYL6, IGFBP4, GJA4, GNB4, DUSP1, HIC1, TNNI1, PRR18, HSPB2, SERF1A, SYNPO2, EDNRB, SRCIN1, PPBP, BPGM, ALAS2, FJX1, SERPINI1, RRM2, PTPRD, CENPH, SIRT2, SCG2, CREB5, S100A9, ERBB3, APCDD1, CFAP65, IFITM3, WNT5A, LAMB2, BEX1, LGMN, RNF144B, CRISPLD2, PLXNA2, PROM1, GSTP1, UBE2L6, KPNA2, PCDH17, ZDHHC9, CD37, ANK3, PDZD2, STPG1, TRPC5, EBF1, DCN, GAS1, ZIC5, NEXN, ESAM, TBXA2R, ITGA6, DAB2, CYP1B1, ATP13A5, ASCC1, SNCA, LRFN5, RGS17, CRYBB1, CNP, E2F1, ELOVL6, CFAP44, LRRC7, DBNDD2, CST3, FBLN2, DRC12, DRC2, RIMS2, A2M, CALD1, TEKT1, POU3F1, PLSCR2, CEP126, THBS3, TUBA1B, VGF, FABP5, ITGAM, PLPP3, SLC4A1, ENPEP, PLD4, FBXO5, SORBS2, ASCL1, MECOM, GPRIN3, GPER1, HPGDS, TESC, BCL11A, FZD4, HEYL, P2RY12, EPAS1, TUBB2B, ITGAX, POLK, KNL1, TAGLN, NDRG1, SLC7A5, ALOX5AP, NUDT4, ASPN, COL6A5, NR1I4, TINAGL1, TMEM119, MAP3K20, ID2, ECE1, SPA17, PDLIM3, CYB5R3, CDH5, CD14, ATP1A2, FANK1, CTXN1, BMPR2, CD163, NFASC, CDO1, GAMT, KLF2, COCH, HTR2C, ELAVL3, APOLD1, SLC10A4, RASD1, MGP, KIF9, GPX8, FOLR2, ACTN1, TGFBR3, SLC30A1, RARRES2, HES1, DLX2, TAGLN2, CACNB4, CCDC30, HES5, CCDC121, SPEF2, ANXA5, TAC1, GFOD2, ELAVL4, ID1, STMND1, S100A8, SCN4B, GMFG, CHN2, GNG3, USP31, SEMA5A, SST, PYCARD, NCALD, CCDC141, PEX5L, FDPS, ECM1, CHCHD10, NEIL3, ACVR1C, JPH2, LY86, CCDC170, TOX3, NDRG4, CACNG4, S100A10, COXFA4L2, SEMA7A, ATF3, PTGIS, CLEC1B, DNAH9, GBP7, FOXP1, KRT18, CACNA2D3, CFAP52, NTS, LBP, RAB3C, FMO2, PTPRR, WDR93, PTPRZ1, DRD2, PPP1R1A, JPH4, BEX2, TGFBR1, ONECUT2, CRYM, GJC1, CNTN5, EDNRA, PGLYRP1, NPTX2, SRGN, CCL11, RNASE4, WWTR1, CFAP184, TMEM108, MYB, ALAS1, DLL4, THY1, PLP1, MCEMP1, SGPP2, C3AR1, RNF152, NET1, CLDN11, PI15, LIMA1, CRIP1, HDC, RAP2A, EVA1B, SV2C, HAPLN2, EMCN, CXCL12, TSHZ2, ETS1, CELF4, PDE3B, GRM5, ALCAM, TMEM178A, SLFN5, ZCCHC18, HSPA12B, WDR49, KNSTRN, RBP2, FN1, CFAP57, CKAP2, PDE3A, CALY, GRIA1, LBH, SNCG, XYLT1, DNAH3, AIF1, TENT5C, STMN3, SPAG17, KCNK1, CCNB2, PLK2, PADI2, TPPP3, TMEM141, DLX1, MATN4, MYOM1, ITGA1, KCNK3, PAK1, PAX6, LSP1, TTC29, ALPL, ADGRG6, SEZ6L2, DLGAP5, TMEM278, NPY, GPCPD1, GPR37, PSAT1, USP53, ARHGDIG, FOS, IGFBP7, MORN5, SLC7A11, PTGS1, FBLN7, FABP4, FRMPD2, RESP18, MAG, TMEM163, DNALI1, DAB2IP, HMGB3, PHLDB1, PLIN3, KIF26A, ADGRE5, GNG4, MYL12A, RTN1, RGS22, FABP7, JUN, SELENOH, LMOD1, SLC32A1, CALB1, ECRG4, NOS1, CBFA2T3, NEK2, JUNB, SLC6A6, SLC17A8, SLC39A8, RYR2, GPRC5C, GNAI1, SMC4, CX3CR1, SNTN, BRINP1, C1QTNF4, BARX2, LRRC71, HSPG2, CCDC146, MIS18BP1, LY6K, ACHE, GIMAP4, SCN2B, P2RY14, ECEL1, CFAP100, HMCN1, PLLP, KIF20B, ANKS1B, VPREB3, MYH11, IGSF8, CNTNAP2, MXD3, SLC22A8, BUB1B, CAV2, ID4, NELL1, C3, ADGRF5, ELMOD1, VXN, OPALIN, THBD, PLK1, DSC3, DNAAF3, TMEM107, AOC3, MAL, C1QB, SLC6A19, DNAH2, SPP1, FMOD, REC114, TXNIP, HPGD, ABCC9, KCNJ8, FLNA, ADORA2A, CCL3, LY6D, SLC2A5, RD3, LCP1, ENO4, MARCKSL1, CFAP46, NPY1R, AQP4, ITIH3, TMEM106A, EGFLAM, SMC2, SLC6A13, SGCZ, AHNAK, ADAMTS4, DUT, ADCY5, TMSB10, PLAT, PARM1, LUM, RASIP1, SPC24, SLCO1C1, SERPING1, ANKRD66, CATIP, ADGB, ANXA1, SRARP, MEGF11, PAQR5, DPY19L2, NBL1, DSG2, PDE5A, EFHD1, CEP290, FHAD1, SPON1, ISLR, ETNPPL, NCKAP5, PLN, NDNF, POU2F2, PFN2, CLEC6A, CHGB, DSCAM, BIN2, NKX6-2, INPP5D, CFAP54, NCF1, CSPG4, SCN8A, RSPH9, MAOA, CCDC180, COLEC12, CCN3, MARCKS, SPAG8, STMN4, RBPMS, EPB41L3, EGFL7, ROBO4, NRXN3, CHL1, PTPRG, GPR17, TPM2, MAFB, S100A4, IGF1R, PTPRC, TNR, RAN, FXYD1, LTBP1, PHLDB2, PLCB4, RASL12, CYBB, RGS5, DNAJA4, GMNN, SDC3, LTC4S, ARPP21, CD36, SLC38A11, MUSTN1, MAP3K7CL, RHOU, MAK, CFAP126, HK2, KCNMB1, CFAP299, C1QC, ERC2, HHIP, MYCBPAP, DNAH12, PVALB, NRSN1, SLC38A1, PTHLH, CLDN10, CCL8, NID1, MAF, SEZ6, CD79A, LHFPL3, LRRC51, EPS8L2, TPM4, IFITM1, EGFL8, RFLNB, PTPN18, FAM216B, ASPM, LIMS2, HSPH1, DBI, SEMA3C, CCDC81, APBB1, OLIG2, CPLX2, PF4, ZMYND12, NRIP2, TTC16, CCND2, MYOF, SLCO3A1, TFRC, ITIH2, LRRIQ1, TROAP, PEG3, CALML4, ABI3, TUBA1C, PROX1, SAMD9L, CDK1, OPCML, HCN2, ALOX12, C4B, GAD2, PRELP, C1QL1, FOXP2, CSRP2, COL1A1, PIH1D2, RSPH1, LMO1, DRC5, TMEM158, B2M, JOSD2, HMMR, CDKL4, TBX3, CALB2, FEZ1, SH3GL3, GNAL, GABRD, SS18L2, LAIR1, CXCR2, BMP6, ARHGAP29, DNAH11, SP9, KIF11, MARVELD1, NOSTRIN, CD68, TSC22D1, HRCT1, RBP1, WFDC1, IRX5, AJAP1, CHGA, DNAH5, CD200, PTPN5, DEGS2, CNN1, ISL1, SLC38A5, CPOX, GPR6, S100B, RBPMS2, ATAD2, HEXB, TSPAN13, MKI67, KIF20A, FXYD6, TPM1, GBP2, PLS1, LMNA, SLC22A6, EGFR, GRIA3, CAMK2N2, ENPP2, ST8SIA4, TOP2A, DBF4, RRAS, PCSK2, RACGAP1, DRD1, FOXF2, NAPSA, TGFBI, ADCY4, ISG15, GPR34, RAI14, NDC80, LAPTM5, PDGFRA, ERMN, TNFAIP6, CENPK, AFAP1L1, SCN3A, CCN1, CFAP53, OLFML3, CYP26B1, DDIT4L, NEU4, SGO1, LSR, CCDC33, CD24, OCLN, CENPA, TMEM151A, DMKN, DES, KIFC1, SOD3, LRRC23, KNDC1, GATA2, RAB7B, LMNB1, RGS9, CLEC10A, GRB14, ACVRL1, CGNL1, SLC13A4, NEK5, CCNF, TSPO, SHISAL1, SOX4, CCR1, TGFB2, TNFSF10, CRIM1, LHFPL5, KLF4, CLU, LCN2, CDHR3, CNTN1, LRRC32, UTRN, GTSF1L, NUPR1, CFAP47, FCER1G, AFAP1L2, MCAM, EPPK1, PIGZ, CLIP3, SLC19A1, CP, GFAP, NES, FXYD7, ARL4C, KCNIP3, FOLR1, WNT4, NTNG1, LRGUK, VCAN, CROCC, ACKR5, FA2H, MLF1, CAV1, RAB3B, IER2, APOD, CDC20, ARHGDIB, PHLDA3, SOX10, NPB, AK9, KCNA4, MNS1, VWA5B1, FGD5, ATP2B4, SELPLG, SPATA33, PALLD, S100A11, IL1B, STMN2, APBB1IP, CDC42EP2, CCL19, NAP1L5, ECM2, NCAPG, TPPP, HEG1, HSPB1, NR2F2, ATP1B1, GAP43, PDE10A, GNG2, CDCA8, SPOCK1, KCNJ4, PERP, SHE, KDR, COL4A2, ST8SIA3, DRC1, PTGS2, TBX1, SV2B, ACKR3, PACS2, TTLL7, IL33, PSRC1, JAG2, EMP1, CD248, CIT, KANK3, NOS3, TTLL9, DTHD1, MEIG1, ADGRA2, AGT, PPP1R14B, GPNMB, PRF1, CCL24, CLEC2D, MPEG1, UBL3, PBK, TPX2, CASQ2, ZIC2, CD84, IGSF9B, THRSP, S1PR3, SYT4, EPHA5, LMO2, CRIP2, SCCPDH, PRRG4, TTK, XDH, BBOX1, CETN2, EDN1, MAPK15, GSN, COL12A1, CDK6, RYR3, STRA6, DNAAF4, PDGFRB, SNAP25, NUSAP1, PRDX6, SBF1, UBE2C, DYNLRB2, NTRK3, KIT, ATP1A3, IQUB, LGALS1, INPP4B, LY6E, MMRN2, NTN4, BUB1, FBXL22, CD93, MOG, TRANK1, BPHL, CKAP2L, GYPA, CAVIN2, CACNA1E, LRRC46, DDAH1, FOXC1, GAS6, EHD2, PDGFA, CENPE

Column: 41467_2025_63429_MOESM10_ESM.xlsx-FIG_4i-Unnamed_0
Genes (19): CPN1, SMIM5, CFAP65, CEMIP, CIMAP3, DBF4, TNFAIP6, FOLR2, PSRC1, SEMA4D, GRIN3A, ONECUT2, KIT, SNCG, MYT1L, MAOA, ST8SIA4, DSC3, SNCA

Column: 41467_2025_63429_MOESM10_ESM.xlsx-FIG_4i-Unnamed_6
Genes (20): PLXNA2, CD44, FABP7, HES5, SOX9, EBF1, NFASC, IGFBP2, CRYAB, A2M, SLC6A11, CFAP44, CCND2, TIAM1, SLC7A11, TGFB2, IGFBP7, NEBL, ARMC3, FJX1

Column: 41467_2025_63429_MOESM10_ESM.xlsx-Supp_13c-Unnamed_0
Genes (9): SOX2, IGF1, TCF7L2, IL1B, FGF2, ADCYAP1, PSEN1, REST, PHF21A
